Source: Rummagene, which extracts columns of genes from supplementary tables. Genes are given as human symbols even where the study used another organism, and not in the table's order.

Genes (390): GSTM3 NICN1 PLPBP FLNB VDAC1 PDXK NOP2 STAU2 ERP29 PGAM1 FAAH2 ANXA13 TSFM HMOX2 RBBP7 EPPK1 ING4 DOK5 NAMPT G6PD HACL2 MCM4 TBCD LETM1 FLII DECR1 LEO1 MYH14 HMGB1 CNN2 PRKAG2 VDAC2 DPP3 DUT SSBP1 TRPM8 RPF2 MYO19 PCLO NINJ1 C6orf58 SNX2 PRPF31 IST1 NIT1 CSDE1 WDR18 DPYD VPS4B HTRA4 RGS11 P4HA2 WDR77 SF3B4 MSH4 SMC4 SNRPA ECH1 SYTL2 PABPC4 RBBP4 GYS1 CTSA MCM7 TRMT1 RUFY1 SF3A2 SRPRB MYH11 DBNL TYRP1 SWT1 GALK1 DCTD GAR1 CPNE9 P4HB INF2 NUBP2 DNAH9 PPP1CB GNL1 TDRD5 ATG7 WNT16 MITD1 BASP1 ASNS PNMA5 TOE1 CYP21A2 BCCIP GNA13 COMT PRRC1 MYO1C H2AZ1 ABI3 LUC7L ADIRF DDX21 MOGS HINT1 POLR1E IFIT1 TPRG1L TLN1 RABL3 BCAP31 GFRA1 KCNH5 TKT ARPC4 HEBP1 CIRBP AP2A2 FAS STMN1 SRSF3 MAVS PRKDC GFPT1 LRRK2 G3BP1 ATRX GSTZ1 PPT1 GRB2 RALY NIT2 PSMD5 RAP1B PDE12 STOM SRRM1 TRAF2 TBR1 FAF2 AIP NUMB RAB1B HMGB3 PDCD4 OLFM1 PYGB PCBP2 PSMG1 PFDN6 UBL7 PURA HMGB2 ESRP1 SSRP1 MYOF PPP1R13B AP3S1 SF3A3 ACAT1 TSNAX PHB2 EDC3 PABPC3 VAPB PTH2 CALR GRHPR DDX20 NLRP3 TAF15 TEX26 COL4A3 ACYP2 ERP44 EEF1D TXNRD1 PARD6B SUMO2 BAG3 NCALD UBC WASF3 DCTN2 VCAN C18orf54 SPRY3 TAL2 LDHA RAB6B PPP2R1A SNW1 SFXN1 TOMM34 NOLC1 LASP1 KIF6 FAHD1 EIF3M ERCC2 HID1 DDX27 ALDOB THOP1 IPO5 ACTA1 MTMR9 IDH3G PAK4 BLMH PPIL3 ARL2 PRDX1 PTOV1 EIF2A RAB7A LMNB1 KRT8 GFPT2 ACTN1 EIF3B TPD52 RAP1GDS1 RGSL1 SNX27 EXOC8 CD81 EEF2 OGA SNRPD1 DRG1 IDH3A MDC1 CNGB3 ADAR EFHC2 DDAH2 TSN ACTN3 MSH6 ISOC1 CNPY2 VDAC3 CNDP2 API5 NASP PAIP1 TRA2A CDK20 KRT37 CSTF2 DCTN1 GAA SETD9 IPO4 PCIF1 PCNA RCC1 MYEF2 BOLA1 UBTF RBM3 EIF3I TMED9 PARVA BTF3 TIMM9 EMG1 TBCB LMNA HSPB8 SRSF7 PCBP1 P4HA1 SLK SAFB CDV3 HMGN1 SCN2A CSRP1 EIF3L IAH1 PUDP PPRC1 SPTBN1 DNPH1 NOP58 TUFM CLIC1 FABP5 MTDH RAB13 MCM6 TPD52L1 PREX1 SAE1 AHSA1 UGDH IMMT SLC25A10 NUDC LDHB AJUBA PPIF AP4S1 MSTO1 PLEC GDF15 CDK4 ENSA GCSH OAS1 MSI2 DNMBP TOMM6 FEM1C UPF1 G3BP2 DNAL1 CPSF6 DCXR NRBP1 BLOC1S6 PEBP1 FBXL6 HDHD5 PHF13 MYO9A CORO7 BANF1 TOX4 DDX3Y SYNC CRIP2 ENAH PPP1R2 ROBO2 DNM1L MRGBP PPID RCN2 ITPK1 LAMP2 AK9 MYH9 STUB1 ACAA1 UBE2C PANK4 EIF1 MYL6 CREG1 GRWD1 CAP1 RIDA NQO1 HYOU1 ACLY ANXA6 FNTA XRCC1 PPIA COTL1 NPRL2 CPNE3 ARL3 STMN2 POLR1C TACC2 RALYL LMNB2 SNX14 PREP HPCA ULK4 COQ6 PRDX2 UMPS CPSF7 XPO1 CAVIN4 CDCA2 CLIC3 ASAP2 PSME3 WDR26 MYO1B NAA50 TFRC AGR2 PDIA6 COX5B
Column: onc2016435x2.xlsx-proteins_heatmapSIG-Dermit_et_al_Supplementary_dataset_1_Identity_of_proteins_in_heatmap_shown_in_Figure_3d; onc2016435x2.xlsx-proteins_heatmapValues-Unnamed_0
Caption: Click here for additional data file

Paper: PMC5362070
